Source: Rummagene, which extracts columns of genes from supplementary tables. Genes are given as human symbols even where the study used another organism, and not in the table's order.

Genes (1350): SLC19A1 GMNN URB2 PRKDC SFR1 PRRX2 RCL1 FIBCD1 P2RY2 TACC3 NAT10 PM20D2 TUBB4B HSPD1 PNPT1 ZNF695 NEDD1 MPZL1 QTRT1 POLR1C PAQR4 MDFI HEATR1 LCK ATAD3B RAD51AP1 PAICS RRAS2 KLC2 NCAPD3 GEMIN4 UBE2N ITIH2 LRRC8B TNFAIP8 GEMIN6 MON1A BRI3BP C2orf69 AHSA1 DUSP6 KIF24 UTP11 SLC35G1 MYH4 UCHL5 CASP8AP2 MICAL2 RPGRIP1L PRNP C1QTNF1 DLGAP5 RECQL4 HK2 IER3 RNASEH2B PINX1 TFF2 SLC16A1 SLC25A22 FOS RPL36A E2F7 G3BP1 METAP1D TUBA1B AP3M2 HOXB9 ELAVL1 FAM216A TUBA1A KNSTRN POLD1 H2AZ1 RTKN2 CFAP45 OSBPL3 FAM161A DNM1L ETV5 EXOSC3 SPRED1 CCSAP SHLD2 KIF2C EMC8 RHPN1 PAQR5 GRWD1 EXTL2 NUP93 MYBL2 NFIC TGFBR3 CRY1 MYEOV FANCC ERH OSR1 CRABP2 ENOPH1 ZNF35 VRK1 CENPN MRPL50 LSM5 AGR2 CRELD2 CGREF1 CCDC28B GPN3 SLC37A3 TBL3 FOSL1 PDF DDX56 FOXRED1 POGK CACYBP PHKA1 ATP5MC1 UBE2S CPNE2 PASK STX2 NEMP1 BRCA2 DUS3L PDCD2L PSMG1 NUP210 UFD1 RFC5 CORO1A NIFK PFN1 RCC1 MRPL14 HSPA14 AURKB JPT1 NOC2L MGME1 ERVMER34-1 AMIGO1 TRMT6 LIN9 ZMPSTE24 NAA50 CDCA5 CKS2 PFN2 RASSF1 SAC3D1 MTHFD1L WDR3 HES2 CBS RRM1 CDC6 TRA2B NCS1 FAM86B1 LYRM4 TRAF3 DGCR8 MSH6 NALF2 ZGRF1 TRIM59 SCCPDH PIF1 MRPL39 CCDC150 EME1 RNASEH2A AADAT ATAD3A DKK4 KRT18 NDC80 POLR3K RPA1 PCGF6 NRGN LRRC20 FKBP5 LSM10 CD24 ORC1 HAS3 TEDC2 HROB ITGA5 TSACC QSOX2 CAPN8 ZNF367 PUSL1 PNO1 MGAT5B POLR3H LETM1 SH2D5 SNRPB PPIL1 KIF2A SLITRK6 DCUN1D5 NUMBL NCAPG2 DONSON WNT10B ALG8 MASTL MMP1 PPAN ZRANB3 GGH GINS2 FAM111B ZC3HAV1L DBF4 MATK HMGB1 CCL20 SNRPD1 LARGE2 TIPIN TBXAS1 KISS1R GART LRP4 TOMM5 ENHO TRIM65 SGO1 B3GLCT MISO1 TK1 CEP135 SLIRP GPAT2 KIF20B DOCK11 CIP2A EARS2 PRORP POLR1G CFL2 CCT3 TUBB3 BUD23 SDR16C5 SLC1A4 FOXM1 ZNF239 MMS22L MAD2L1 POLR1A NTSR1 CTXN1 PRIM1 DDX52 RNGTT PSMD14 DHX9 EMP1 DPYSL2 GPR180 GNL3 AFG2A NCLN CHAF1B NUP85 TROAP RRP7A PDLIM7 POLD3 CCDC137 RUVBL1 ID1 B4GALT2 UHRF1 EIF5A PSMD11 PARPBP LTV1 USP18 ICOSLG ELAC2 BRCA1 CDK2 ASRGL1 UTP15 MRPL42 TPM3 MCM4 NDUFAF4 IMPDH1 NCAPH DNAAF3 CEP55 AGPAT5 NUP62 DEPDC1B MPV17L2 ONECUT3 SSBP1 RPA3 NAA15 SELENOW PSMC3IP MED22 EXOSC8 TOPBP1 ZMYND19 AAGAB CYCS FRMD3 GINS1 PHF5A TNFRSF12A PPAT RANGAP1 CCDC86 GINS4 ETF1 IL27RA UPP1 RAB23 CENPW RFC4 TYRO3 ABCE1 RMI2 RUNX2 IQCH B4GALNT4 AEN FANCE BICDL1 GPR3 FUT9 PGP UQCC2 FLNA WEE1 RAD18 MIS18BP1 HS3ST1 GADD45GIP1 NSD2 LMNB1 ACTB TAF5 FIRRM IRAK1 MRPL52 VCF2 IFT88 HSP90AA1 RRM2 RBX1 P2RX5 BMAL2 UBE2Q2 OIP5 FFAR4 SIPA1L2 EPOP DHX37 HSPH1 RHBDF2 TMEM201 CEMIP MRPL12 DCTPP1 CENPL DMC1 HSPBP1 CDKL1 KRT6B HSPE1 UBXN11 EBNA1BP2 NOX1 SETD7 CEACAM6 SLC16A9 CTRL DNMT1 CANT1 SIGMAR1 TRIP13 CENPV AP1S2 CLPB ALG5 CHAF1A CCNE1 BIRC3 C6orf141 FLRT3 PKM FBXW10B ERCC6L ASPH CDCA2 ATR CCDC138 NOC4L RAD54B MCM8 PPP5C SLC25A33 GFOD1 ACTL8 CDCA8 EMC9 ARL4C ABHD11 NSUN2 DSN1 SAP30 CKS1B IPO9 MCM10 TEX15 PLK3 SLC25A15 POP1 TUBG1 XPO4 GSTCD MFSD12 SLC28A3 GRIN1 SGO2 CENPM TIMM10 CDK1 PKMYT1 PCLAF SURF2 STIP1 BYSL TMEM126B DNAAF5 MRPS23 KMT5A TEAD2 SLC35F2 HSPA2 CATSPERZ MELK HNRNPAB GCSH TAF4B ALYREF NUFIP1 ORC6 PDSS1 EPHB3 CKAP2 C1QBP TSEN2 STING1 CEP85 ATP1B3 CDKN3 ILF2 PCNA POLA1 CADPS IPO4 C9orf40 GLA EIF3J HAUS5 RPS6KA4 CCT7 TNPO2 METTL1 HAT1 NEK2 MILR1 HPRT1 NME1 TMEM38B SLC27A5 GCDH ZNF519 TIAM1 SLC6A14 SLC25A32 NT5DC2 SPA17 C7 ADCY3 LARP4 HBEGF DIMT1 E2F1 PBX3 SLC35B4 TUBB2A IMP4 RBL1 GLB1L2 INCENP EEF1E1 TONSL SKA1 PDIA4 STRAP SERPINE2 ALMS1 E2F2 CDKN2D CDCA4 ALG3 USP31 CENPE GPATCH4 EIF5A2 ADGRL1 PYCR3 KRT13 TEAD4 NUP188 CENPO MCM2 PSMC4 POLR1B LRRC45 CMTM7 LYAR PBK POMGNT2 FAM3D ADA SHCBP1 GCFC2 GPS1 IL17RB PKD2 CMSS1 LDHA VRK2 SMYD2 MYBBP1A CENPA KREMEN2 IQGAP3 CTNNAL1 SRPK1 NOC3L HOXA11 OTUB2 TRMT10C DDIAS PLK4 CALM2 ESPL1 CCR6 NSMF TAF1A STK26 PUM3 DERL3 TLR4 SAPCD2 ETV4 NUP205 ADAT2 C5orf34 HGH1 SNRNP40 EIF2S1 BEND3 RRP1 CCP110 HACD3 RPF2 COA7 EXOSC4 POGLUT3 RUMY1 MTERF3 TCTN2 TMPO HMGB3 NOM1 WDR4 WDR43 JPH1 SENP3 SKA3 RHEBL1 CLCF1 BZW1 CHRNA5 TFAM ARMC6 PPRC1 CAVIN1 RRP12 SCFD2 SH2D2A PLK2 MCUB CLSPN SLC25A10 BOP1 HES6 CDCA3 VARS1 EXOSC9 CD320 WDR62 DTL GRHL1 HIGD1A ITGB3BP KIF15 RCN2 UNC13D FADS1 GMPPB STEAP3 MRPL47 HNRNPA3 SLC27A4 MPP3 JAG2 LBR SMC1A MST1R KIAA1549 S100A2 MCM3 ST6GALNAC3 TMEM145 MAK16 MIS12 COTL1 STMN3 MAPK12 UNG RAD1 MUC6 ACOT7 EPHA4 MCM5 POLR2D SPRY4 C2CD4A TMEM64 UCHL3 UCK2 KIF23 HYOU1 SSX2IP DSCC1 TYMS ORC5 PPM1G MORC4 RAD51C COPRS MFNG DUT DKC1 WDR90 CMC2 SAE1 AGO2 ZNF121 TTK KIF11 ACAT2 NUP58 HMMR CCND1 FAM178B WSCD1 GPRIN1 TMEM52 ESCO2 PHLDA1 NOP14 FEN1 SLC45A3 NDC1 CCNB1 DDN FABP5 CCDC68 RGS10 CRIP2 ORMDL2 HAUS7 GAL CDK2AP1 DUSP7 TICRR GINS3 NUP155 GTF3A COLGALT2 PCDH9 CXCL2 ZNF593 CXCL1 CSTF2 PMS1 PRMT3 BLM RUMY2 PIWIL1 LIF DNAJC10 FUT4 UBE2T CTSC RNF145 SIVA1 CDC20 AKR1B10 MYO1B FAM86B2 KNL1 PHTF1 HAUS2 RASSF3 NEIL3 RPL22L1 UQCC3 OTULINL OGFOD1 TPRG1 CCND3 ECT2 RUFY3 EVX1 HNRNPR CDC42EP2 DTYMK MRPL17 TRIO TCF19 BARD1 CBX2 ICMT TIMM8A POLR3G MYC PODXL2 ERI1 ANLN ME1 NCAPG RPN1 SFN PLK1 ZP3 ANKRD13D DHODH SHISA2 PSMC3 H2AC20 C3orf70 SMC4 PTGES3 E2F8 RACGAP1 KDM2B CXCL3 TFDP1 LMNB2 SLF1 PUS1 CEP72 CPNE7 CCDC74A EPHA2 GEN1 PSME3 TMEM138 UTP4 MMACHC BORA CAD PSMD1 SYNCRIP FIGNL1 PHB1 MSTO1 SAMD5 KIF18B TNFRSF10A HJURP ATAD2 NOL6 BRME1 NASP GLO1 GFM1 NAA10 TLCD3A MCM6 GNPNAT1 EIF1AX TNFRSF11B ULBP3 ASPM TEX30 DEPDC1 ASPHD2 KIFC1 FARSB INPP1 PNP TRABD2A MYEF2 CENPK KRT7 CYP2C18 GJB2 DDX39A ZDHHC2 PA2G4 RUMY4 BRICD5 FANCD2 BLVRA TNS4 CENPH TINAG TUBA1C SNRPG ATAD5 GNB5 PRKAR1B EIF4E LIG1 MKI67 LYPD6 KCNQ2 KCNC4 KBTBD8 NUP35 SASS6 SPDL1 GGCT SRSF7 DNAH14 TIMELESS WDR74 CAVIN3 YRDC TIGAR VSTM5 FOXRED2 SPC25 MCTS2 TMEM231 FGF19 POLD2 CD47 SGPP1 SLC25A17 CPAP RIF1 KLK10 RCN1 DYNC2I2 ITGB7 AKR1B1 SLC26A9 EXOSC2 HPF1 BUB1B XRCC2 TUBA4A GRHL3 NOL11 SPC24 TSEN15 ODF2 NDUFAF2 CTU2 CCNF FBXO5 FAAP24 IPPK EEF2KMT LRFN1 FOSB FAIM2 ADK TMEM67 AGAP6 RBFA DPY19L1 MAGOHB KRT6A NUDC HOMER1 PSMD12 ARHGAP11B NUDT5 RTN4 KRT16 TMA16 COLGALT1 CDK5R1 ELOVL6 RFC2 NUDT15 DUS2 CCT6A BICD1 TMEM97 CHAC2 OLFM1 TNPO1 CXCL8 NR2C2AP PARP2 RANBP1 PMAIP1 ARHGEF39 PRR7 SOCS4 MNS1 POC1A CEP78 OSMR ARHGAP11A PTGER2 AVEN BTG3 H2BC11 CEP43 BRIP1 NES FLAD1 POLR2L MND1 CCNE2 FAT1 DHRS2 TMEM243 CENPI NAA25 PSRC1 ABCF2 DPF1 TMEM237 TBC1D30 WDHD1 DNM3 TTF2 CDCA7L FBF1 RRP9 RNASEH1 RAB3B H2AX DDX21 SPAG5 SLC41A1 DNA2 SFXN1 SERPINH1 MRPL3 HRH1 WDR77 MTBP NIP7 GTSE1 FSCN1 FYN HELLS PFDN2 HNRNPA2B1 KLHL18 CILP2 CCNA2 TRPM2 FAM222A NACC1 FXN MECOM SMIM3 MEMO1 ODC1 EMG1 GTF2A2 ATF5 POLE NUDCD1 KIF22 NKD2 SNRPA1 PDCD5 KPNA2 KNTC1 HCFC1 DUSP5 TACC1 CADPS2 WDR76 UTP20 NUP62CL SGCB CPT1C PSMA7 SAP25 MYBL1 NXT1 SDF2L1 CRIPTO DPH6 DDX55 CHEK1 PAK1IP1 ZNF485 EIF2B3 SRM CRISPLD2 ARHGEF19 SNRPE KIF18A HDAC4 DEGS1 RGS5 CA2 LRRC59 TNFAIP2 B4GALT6 PRC1 CLN6 KHK HAUS8 RAD51 POLA2 HASPIN ELOVL5 KIF14 TMEM109 CCDC18 KCNJ2 PTRH2 TSR1 C19orf47 ZNF443 PYGL GTPBP4 BCL2L12 GCH1 RBBP8 MMD PDE9A PLB1 RELT THOP1 ABCC1 SNRPF KIF9 XXYLT1 KCNT1 COQ3 POP7 PHLDA2 RPL39L SAMD1 TOMM40 KCTD12 RUVBL2 NUF2 PLAUR POLE3 EIF3B E2F3 STIL BUB1 ENO1 YWHAQ ARL13B MRTO4 RFC3 FAM169A FARSA IRS1 BIRC5 RFLNB DMBX1 RFWD3 ST3GAL1 CHSY1 LSM2 TNFRSF19 MEP1B USP14 CHEK2 CHORDC1 SRSF2 IFT56 PAK6 PRMT1 CKAP2L AURKA ENO2 FAM89A ZWINT CCT5 PRPS1 B9D1 NUCLEOLIN EPB41L2 SRSF10 HSPA8 DPH2 DIAPH3 UBASH3B CCNQ RRS1 ZWILCH TIMM50 NOP16 DNAJC9 MALL TTLL12 HOXA13 XYLT1 DNLZ MZT1 LRP3 KIAA1586 COQ2 UBE2C RAB36 CCDC85B PLAAT1 PRMT5 CEP128 CDT1 AIRIM FANCB ATIC PTMA C11orf24 ID3 PPP2R2C CENPP MPHOSPH6 SLC25A19 GEMIN2 MT1X ARHGDIA EXO1 TIMM23 TCERG1 PRPF4 SLC36A4 POLR1F PPARGC1B FASTKD3 UGT8 HS6ST2 DEPDC4 ELOC CYP39A1 AIF1L ADISSP TENT4A TUBB MRPL20 SACS POMP ID4 TUBGCP5 GLI2 ASIC1 SLBP NME4 CKLF NOLC1 ACER3 PAXX RAI14 WRN COA1 PSMA6 GABPB1 RIOK1 SLC5A6 TCOF1 GATA3 ASF1B TERT LAT2 CDC7 SMKR1 TRNT1 DHFR TESC CD44 SPHK1 RSKR GLRX2 MSL3 FANCI POP5 SRPRB CCDC124 ALDH1A2 YWHAH ABCG2 PFAS SPAG1 HMGA2 SEH1L PSMD2 CDC45 ANXA10 PPIH AUNIP DEK POLE2 SNRNP25 CYB5R2 DDX10 SMC2 NECAB2 TRAIP HMBS FASN FANCA OTUD6B EGR1 NUSAP1 ROR1 TPX2 CTPS1 LDLR RPE NOP56 PIGW FBXW9 RELL2 DCLRE1B CTDSPL ENTPD1 SKIC8 FDX2 CXCR4 KPNA3 HSPA4L CISD2 CLDN2 AMD1 AQP5 CENPU CDC25A NETO2 RAN IPO11 LRP8 NOP2 MSH2 RRP15 E2F5 EZH2 KRABD3 USP1 MTFR2 NEMP2 SCO1 PGAM5 TLNRD1 CCNI2 ADGRG5 CCDC34 SFXN2 JAG1 ZNF473 SPINDOC MCM7 SUPT16H KIAA1958 NUP88 MDC1 NOP58 MTHFD1 LRR1 FANCM PHLPP2 SUV39H1 MIS18A MAP7D3 PSMG3 TXNL4A MEX3A NDUFAF8 IFRD2 CEP152 CSE1L CHTF18 TANGO6 XRCC3 VBP1 TEDC1 RAB5IF RAD54L SRFBP1 CSPG5 NHP2 SACK1D SDC3 RNF157 PIMREG LOXL1 SUV39H2 LGR5 POLQ CDCA7 IGFLR1 POMT2 LIN52 TNFRSF10D RPP40 MARS2 DNAJA1 CCT2 PUS7 FKBP4 CADM4 XPO5 TOP2A CYP2E1 PDE12 BRIX1 PPM1J C21orf58 TRMT61A DCAF13
Column: 41388_2022_2465_MOESM3_ESM.xlsx-A-Unnamed_0
Caption: how ERRB2 inhibition rewires OAC cells along the path to resistance, we focussed on OE**1**  Supplementary Table 1

Genes (1095): LAMB2 SECISBP2L RRAGD BRI3 HERC3 ECI2 FBXO2 ABCC11 FMO4 NICN1 HDAC11 DYRK1B C20orf202 KRTAP5-1 MTMR11 ELFN2 ANKRD6 TMOD1 LCN12 SUSD6 SARM1 CLN8 GLI4 TCN2 DCN PNPLA7 CREB3L1 RASSF6 ATP13A4 MARK1 CDK19 LOC728743 APOH ABCC6 MAP2K5 NDNF HSD17B14 ERBB4 SORBS3 CLTCL1 GALNT6 ZFP14 GAB1 SLC8A2 BMF DDX60 GPR146 ACE2 DBP FOXO4 CTSA ZNF385C ZNF585B CHMP1B FAAH2 DLL1 ESPN F8 ULBP1 BPIFA2 KRABD2 SEMA5A IL6R YPEL2 HHLA2 BCAM ALAD NR3C2 GLMP GPNMB KCP ANKRD40CL SLC12A7 MYO7B SCIN PCP2 CCNG2 DAB2 TAP1 SPINT1 ADH1C CLSTN3 LETMD1 BTBD8 ABHD4 PRRT2 FBXO27 PARP14 FAXDC2 CCDC196 ZNF277 ATXN1 MIA2 ALOX5 ABCA1 AHNAK2 ISG20 PGAM2 DHRS3 RILP CAPN3 TP53INP1 ALDH5A1 MMP24 VPS9D1 GSN TTC22 MT1F SSUH2 LAMA1 AIF1 COBLL1 ATP6V0D2 SMIM24 KIAA1217 OMP SORBS1 CGN DNAAF9 WWC2 TSSK3 BCL6 PCMTD2 SHD UGT2A3 GIPR CASP4 KCNAB2 TNNT2 SERPINA4 BLNK SLC13A2 RASEF PDGFA PSORS1C1 ZNF334 KIF12 TBC1D8B UPK3B NFATC4 TM6SF2 PLEKHA5 SIRPA WASHC2C ZBTB44 MANBA PLA2G6 ALCAM AMY2B DENND3 GRN BMP2K C1orf116 MYL5 BDKRB1 ARHGEF17 SNAP25 POU6F2 IFI30 TBC1D17 VWA7 KAT2B BHLHE41 OTUD1 PBXIP1 EPG5 PPOX GAL3ST4 TTLL1 ODAM DNAJB2 BMP2 RAB3IL1 PLCH2 OAT ITPKB TCEA2 TMEM91 GPRIN2 PBLD CHRNA7 MYO16 SHFL GSTT1 SPMIP4 CREBL2 ALS2CL RNPC3 RASA4 AQP10 PLCD1 PDCD4 RAMP1 RAB6D PROX1 GARIN5A ACSF2 SP100 CD68 ADM SLC39A5 ADAM11 MR1 RNASE4 SH3TC1 BTG1 PLAAT5 ZKSCAN1 RGCC LPIN2 PIEZO2 H3C10 GDPD5 NOS2 TMEM178A SPON2 PCLO C17orf100 TACC2 UBE4B APOL6 PER1 ENTPD8 KLHDC2 THBS3 VPS37D SPINK1 AIFM3 IYD ZNF358 SCEL PSAPL1 TMT1A PIPOX RNF224 DENND2B SLC40A1 ATOSA CDNF TSSK6 PPP1R9A NEK8 GOLGA8A CCRL2 SMTNL2 IL15 PEAR1 OPTN TPPP DPYD TDRD7 PSORS1C2 CPT1B TSGA10 SSTR5 TTR DENND4C PPARGC1A RWDD2A SLC37A2 DPP4 TSPAN1 LRRC31 MC1R ERN1 TESK2 TBCK RSPH3 PCK2 ESRRA RAB5B SIDT2 PEX39 NR1I2 SORL1 C1orf115 DORIP1 NEURL3 AAMDC ZNF501 HERPUD1 ALDH1B1 LY75 HOXB4 SAT2 ATP8A1 B3GALT4 ARHGAP24 CDHR5 CBLB ITLN2 ABLIM1 CLDN18 ANXA2R ST6GALNAC2 LEAP2 CASP10 FBXO32 CCDC141 PLIN5 LRRC75B ALKBH7 GPA33 DDIT4 RARRES2 KLHDC8B ZMYND12 NCMAP FOXN3 CRTC1 NDRG1 LHB JMJD1C DLL4 ZDHHC1 HOXA3 CYP2R1 ADTRP TP53INP2 OAS1 KLC4 EPOR ANKRD13A FADS6 CA3 PCSK4 MNMIP1 CPQ SOS2 MYCN RPL13A VSIG10 JDP2 YPEL3 PID1 BTN3A2 IL17RE RETREG2 ZSCAN31 GADD45G VSIR BAZ2B XPNPEP2 TP53I3 ZFYVE1 PDZD8 THRB EFHC1 RB1CC1 GOLGA8B BCL11A LZTS3 LDLRAD1 LBX2 KRT4 AMN MARCHF8 ALPK1 ARID3A IL18 KDM5B FGFR2 FFAR2 RAB24 VSIG2 AQP7 GDPD2 ALDH3B1 TUBAL3 VGLL1 SPRING1 H3C4 NR1H3 ABCA5 RIN2 ENDOV ZNF846 CALHM2 SPNS2 STAT5A DAPK2 CDHR2 PRSS33 KASH5 FBP2 KIF16B RIPK3 HERC6 TINCR BKGD SMPDL3A BCAR3 CATSPERG ESYT2 MVP TLCD5 CYP1A1 APH1B SBF2 LYPD2 KANK1 GTF2IRD2B PALM3 PCDHGB2 INO80B UPRT SH3BP5 SPACA9 TSPAN12 CCDC69 ADAMTS13 C1QTNF6 SLC35E2B SHISA4 NFASC ZNF490 AMT SP110 DHX58 PRKG2 DNAJC4 SNX16 FGL1 PAN2 PPP1R3C GUCA1B ZNF16 LASP1NB ANKDD1B VAMP2 C6 KLHL24 ADCY4 SEMA3E ZNF596 NPHS1 SLC22A15 CABLES1 ZNF581 GTF2IRD2 CYP2W1 RETREG1 UBE2L6 NEURL2 NUDT7 MAGED2 IRF5 EEF2 ENTREP1 APBB1IP GLRX SNAI3 S1PR4 WFDC10B HMOX1 INPP5J BCL2L14 LRRC66 CTBS ACACB LTB4R PEX6 FAM107B EIF4B APBB1 PALM ERV3-1 CAPN9 TRAK1 PRR15L H2BC21 NUDT17 PSAP CDKN2B PCDHA11 NHERF4 CIRSR SLC23A1 ACOT1 RNF186 PLA2G10 SLC3A1 IRF9 SECTM1 PTTG1IP HS1BP3 WBP2 FBXO25 HLA-DMA WDR45 THNSL2 HSD17B3 NTF4 MSMB INPP4B RAB13 COL5A3 COXFA4L3 TRAF1 STAP2 NAT2 ERBB3 MB21D2 ADH6 CEBPA SCARF1 IFT172 POLR3GL TMEM8B EXD3 SYTL3 MARK4 TMPRSS5 SLC7A2 GUCY2C KIAA0319L CMTM8 UNC5CL GLUL DSP FLCN COL1A1 GATAD1 FYCO1 HNF1B PGM2L1 ANKRD9 SYTL2 OBSL1 SKAP2 C14orf93 TRPM5 SGCE ANKFN1 GOLT1A FAM174B SNX27 HESX1 CES1 AKAP9 CTSF AQP3 AUH FLVCR2 PIWIL2 SERPINF2 CDKN1C ABCD1 CBLN3 CHST3 IL1R1 VTN FUCA1 ROS1 STAT2 ZNF575 LMTK1 FRMD4A TM4SF20 APOL4 TAC3 PRRG2 CPEB3 MB SLC34A3 HBP1 NYNRIN ACAD10 PLCB1 SULT1B1 TLCD2 TTLL3 SFT2D3 MLPH BNIP5 CTSV EVA1B CELSR2 TAOK3 CYP3A5 TPPP3 DEFB1 IQSEC2 ACAA2 NBR1 F7 MEF2D MINDY1 FGD4 CTDSP2 STYK1 LYRM9 LPXN ST6GAL1 TTC39A AHCYL2 IL17RC BMPR2 RBKS KLHDC7A DNM1 SEC31B ATOSB TCP11L2 MST1 MMAA PPP1R13L BTG2 NIPAL3 STATH CLCN6 SEPHS2 RBP2 INSR CACNA2D4 SLC38A11 RAPGEFL1 CITED4 BSDC1 PLA2G4C PSMB9 REEP1 CCDC183 PIP5K1B PCK1 ARNT PTPRM TSNARE1 ANXA9 GPT MKNK2 ANKRA2 ACSS1 KCTD18 SMPD1 ATXN7L1 SYTL5 FANK1 CD40 SH3BGRL WASHC2A ALPI SLCO2B1 SENP7 PLPP6 TAPBPL RORC RNF152 TRIM4 SPATA12 DIO1 H3C6 KHNYN ANKRD24 ATP10B TAPBP SLC25A42 CLCNKA POU5F1B SLC49A4 PRLHR TCEAL1 PCMTD1 BNIP3 TMEM37 FOXO3 PPP1R14D PKIB TMEM80 DOC2A RNASEL SDCBP2 NEB KCNH2 C19orf73 ZNF571 STBD1 GSTA4 SDC4 YPEL5 ARHGEF12 NOA1 MAGI2 F10 TSC22D3 C9orf43 APBB3 RSRP1 C1RL MMP14 TMEM94 RTN2 A1CF RGS11 MTHFR SMIM1 GLUD2 BBS9 CERS2 ACSS2 GPR137B RAB37 SLC4A8 NEBL APOL1 EEIG1 CDC14B IL10RB ACVR1B ARSL YBEY TBC1D2 SREBF2 H2BC5 TMED6 ZNF425 MAB21L4 ARRB1 CLTRN RAB17 ARHGAP10 PSMB8 KIZ MAF NCOA4 ADGRB1 RASA3 RHOU C17orf107 ACSL1 FMO5 JAK3 ACSF3 ZNF775 CCNDBP1 CIMAP1B PROCA1 LAMB3 MPP7 CAMK2N1 APOD SLC29A3 MBNL2 CCNI H2AC25 FOLR1 FNDC11 PTPN6 UPB1 ZCWPW1 CHRNB1 ASTE1 MX2 C1QTNF12 ABCD4 RASGRP3 SCGB2A1 HSPB7 SLC10A5 ACRBP LMNTD2 MKRN1 MAP1LC3A CRYM SLC35D2 SOX4 HECA SMPD3 CUL7 STX3 HKDC1 PCDHA12 PMM1 SULT1C2 GSTA2 ZNF25 TXNIP WBP1 DYNLRB2 ADAMTSL2 PKDCC H2AC8 FMNL1 UCP2 ASS1 HDAC5 AGBL2 OCEL1 BTN3A1 KLF7 BCO1 CHST13 CDC14A COL18A1 EEF1AKMT3 BDH2 COMP EIF4EBP3 R3HDM2 FXYD6 CDA PPP1R3B PSCA RND1 KRTAP5-5 ULK1 ZNF836 FAM3B CD36 BBC3 IQSEC1 ZSWIM8 SMARCD3 KCTD11 PARP10 ZNF419 PEG10 PAQR6 POU2F3 PPP1R3E SLC12A6 SMAD3 CYTIP SULT2A1 DZIP3 GRAMD1C SYT1 NFKBIL1 KRT15 CACFD1 PACSIN1 MUC20 CAV2 ARHGEF10L SP5 SWT1 EPAS1 TMPRSS2 NCK2 ZC3H6 RGL1 EPS8L2 MAML3 ZNF524 PEX5 KCTD7 NEU1 ZER1 SMIM5 CREBRF DNAH1 PDZK1IP1 INPPL1 UBA7 PLPP3 DHRS12 ATL1 SEC14L2 DQX1 DNASE1 ACBD4 CEMP1 PHLDB1 GANC ARMCX3 SNTN TMPRSS3 LDHD LPCAT2 MERTK DOP1B PDZK1 OVGP1 ADRA2A CERS4 BRWD3 BPIFB1 RETNLB PLAAT4 FN3K FNIP2 NUPR1 KLHL35 LXN GABARAPL1 ERMAP SPATA25 PLSCR4 WIPI1 PLA2R1 SYNJ2 ING4 ABTB1 TMEM135 PNRC1 FGD3 GDPD1 PRKAB2 TRAF3IP2 C15orf62 AMPD3 CNGA1 VASN RAET1G TBC1D4 SRGAP3 ACADS PIK3IP1 APOC3 PLAAT2 DNMBP EFNA1 CCDC146 NT5C3B IRS2 ZSCAN2 YPEL1 PLEKHH2 SEC16B ARHGEF10 HABP2 SIRT2 PROC VAV3 ARRDC3 NAALADL2 CYP2B6 CEACAM7 SYNGR4 H4C8 USH1C CASP5 NBEA SLC39A14 H2AC13 APOL2 TNFSF10 CTSK TNFSF13 ITPR2 ZNF713 H2AC6 NAPSA GC ADGRG1 TTBK1 CCDC28A NOP53 CHN2 CARF PRAP1 DAGLA CCDC159 CFLAR TNFRSF14 ZKSCAN3 CTSO TMCC3 RNF122 PARD3B H2BC18 SORT1 TOM1 GRAMD2A USP3 PRSS22 PAX8 HSD11B2 ZNF554 ADGRD1 GSTA1 CLDND2 TMEM144 ACCS HMGCL TMEM242 FAM53B SRPX IFIH1 DNAI4 NECAB3 NEK11 IL32 HCRT FRRS1 GJB1 INSIG1 TFEC SH3BGR GAS6 IRF6 ADPRHL1 ORAI3 MAN1A1 AMACR PDK2 COL16A1 HHAT PNPLA2 MTARC2 FBXL20 UPK3A SPTBN4 HTR1D DNAJC28 LNX1 PABIR3 GAA IGBP1 ZNF223 OXR1 SERPINA3 SOWAHD ZNF608 TMC4 CACNA1S ZBTB22 NR3C1 MUC13 APOA1 MME HLA-E SHC2 VAT1 APPL2 PPARA SLC31A1 AASS CYB5D2 UBL3 IL11RA C1orf210 CYP4F2 SOCS2 CXCL17 ALDOC HMGCS2 NATD1 GOLGB1 GAB2 UPK1A SNTB1 PIK3C3 GBP2 SPIRE1 CFB EPHX2 GALM KIAA0513 CAPS SYF2 SLC47A2 ZC4H2 PTPRH PTPRK CALCOCO1 RDH16 GLCE SESTD1 ACSL5 ABHD14B FAM227B ZNF862 MAST4 PUS10 DEPTOR SNX33 ADM2 CACNA1D C11orf71 SELENOP ZNF362 PBX1 SETDB2 MXD4 ZC3H12B RAB26 PINK1 MPP1 TIMP2 ZNF181 PRR15 LPIN3 ETFBKMT BCAS1 GLYCTK DUSP1 ALDH6A1 CITED2 PJA2 SLC7A7 RENBP DDIT3 SESN1 SLC44A4
Column: 41388_2022_2465_MOESM3_ESM.xlsx-B-Unnamed_0
Caption: how ERRB2 inhibition rewires OAC cells along the path to resistance, we focussed on OE**1**  Supplementary Table 1

Genes (1650): PUS7 MMD TMEM126A DOCK11 NUP35 RRS1 PASK PSMC3IP MORC4 EME1 EXOSC4 POLR2G MDC1 CCNE1 PTTG1 RAD1 VSNL1 COMTD1 DCTPP1 CNOT9 PSMD14 MPHOSPH9 CEP15 FGF18 KIF2C CPAP EIF4E MBOAT2 EMC1 CACYBP SUB1 TMEM145 ITGB7 ALG9 EIF1AX COA6 SAMHD1 NIP7 TMPO NEDD8 METTL2B CAVIN1 CDT1 NRGN YIF1B CENPP MRPL13 TEDC2 TMA16 KCNC4 FOXM1 CRISPLD2 CENPL EVX1 CENPA GPSM2 C1QL1 CD320 PHF19 NUDT1 AGPAT5 INPP1 NCAPG TTYH1 TFF1 CD164L2 BYSL FANCI TPRG1 MYH4 POLR1F EPHA4 SRPRB BRIX1 UBE2T TIFA NDUFB6 CDK2 TMEM17 ARL6IP1 WSCD1 DEGS1 HES6 SLBP H3C8 CXCL1 ADAT2 ID1 NCAPD3 PCLAF MELTF UBL5 CISD2 ZNF620 GFUS GTPBP4 GAL WDR43 HDGF CCT2 B4GALNT4 PRTFDC1 HOXB9 LGALS1 UBE2N TNFRSF19 BOP1 CCND3 USP14 EXOSC8 KIAA1586 AQP1 ASF1B CKS2 KIF11 LYAR KISS1R ZNF367 TBC1D19 PPIL1 CHCHD6 ARHGEF39 SNRPB PCGF6 CDC6 MELK ATP5MC1 CYP39A1 REEP4 MRPL21 NCLN XXYLT1 INCENP PKMYT1 CIP2A SPDL1 PTGER2 MCM6 THAP10 URB2 FAIM TIMM10 ARMC1 ANAPC10 ICOSLG HDAC4 SAP30 RAB23 UCK2 PIWIL1 TXNL4A ST6GALNAC3 SPRED1 HSPD1 KLF16 SLC35F2 LRTOMT MILR1 NOP16 EXOSC5 PSMA7 CDKL1 PLK2 MRPS15 IER5L MSH6 DYNC2I2 MUC6 MRPL47 KRT7 CADPS SPC24 NMB IER3IP1 CCNB1 POLR3G FHL1 POLR3H KLC2 RPGRIP1L TEX15 TCOF1 NEMP1 CDC42EP1 TERT UGT8 TNFAIP2 NES KCNT1 JAG2 MRTO4 UCHL5 CCT3 C1QTNF1 POMGNT2 CD44 KIF24 NOP2 CEP152 WEE1 SETD7 NOTCH3 SPHK1 IPO9 FEN1 POLD1 DPAGT1 FDXACB1 HAUS2 TXN TICRR SEH1L LMNB1 SLAIN1 TEFM LYRM1 LYRM7 EXOSC2 NDUFB9 CKAP2 TGFBI TNFRSF10A BHLHA15 ATAD2 FKBPL RUMY2 MYO1B TCTN2 PODXL IFT22 DCUN1D5 EHF TNFRSF11B DARS2 TAF9B CDCA7 PNO1 CD58 C2CD4A SLC25A33 PRDX4 EXOSC9 AURKB PYGL RPL17 BCL2L12 CLEC2L CHEK2 SNRNP40 HAT1 PIGU KIF18B XRCC2 TNPO2 TUBB4B UBE2C HPRT1 DOK7 ONECUT3 MYB MRPL24 FAIM2 HSPBP1 CATSPERZ FFAR4 SRSF3 ANAPC15 TOP2A PTS TMEM70 SMC1A TXNDC17 MRPL3 WDR74 SYTL4 MYEOV MIS18BP1 LSM3 ODF2L DNAAF19 AKR1B1 POLR1A MYBBP1A GADD45GIP1 TMEM231 FIGNL1 HILPDA ADISSP XPO1 HIRIP3 SLC2A6 SELENOF PCNA PTRH2 SELENOW TEX9 HNRNPAB PHLDA1 TRIM28 GPR180 CORO1C CCDC85B BICD1 UBE3D EIF5A2 TINAG STEAP1 EXTL2 PRPF19 TYRO3 SHMT2 P2RX5 PSME2 BICD2 SNRPA PCDH9 TMEM201 CD47 OGFOD1 CDCA5 NUDC SYNCRIP GINS3 KNL1 ABCG2 BTG3 E2F2 CDCA8 CIART MXD3 SELENOT LEF1 FAM86B2 CEACAM6 POLD2 MRPS28 ARHGAP11B ZDHHC2 MLKL ERGIC2 HAUS7 YBX2 MEMO1 MNAT1 VBP1 RABEPK DSCC1 PSMA6 GTF2A2 PLB1 MRPL54 MYBL1 KLHDC9 EIF4E2 COXFA4 GTSE1 CHAF1A PSMC3 AK2 RAD51C C9orf152 PFAS HIGD1A COA4 PAQR4 COTL1 B9D2 GNB1L PKM KLK11 NDUFAF2 TIMM50 UBE2V2 ADORA2B PGAM5 NANP RBX1 CCSAP NUDT8 TCERG1 UQCC3 AGO2 DCK LYRM4 DEPDC4 CTRL TAF1A RNF145 RAD21 PRKDC PCNT PPAN ANP32E NKD2 CEP135 SDR16C5 ITGB3BP TBC1D31 RPL22L1 GRWD1 SH2D2A DUSP6 PI3 CDCA4 FGF19 APOBEC3B ADCY7 SGO1 GLI2 BMP4 EXPH5 HMGB3 RGS10 HGH1 TTF2 ETV4 RAN ZRANB3 ZWILCH CD9 PSMB3 SACK1A GGH STMN1 CENPO DMKN PPP5C CGREF1 SDHAF3 VCF2 UBE2S GAST CYP2E1 GAR1 PFN2 TLR4 RAD51AP1 FKBP5 GPAT2 HSPA8 PRORP FOSL1 BIRC5 ALG3 HOXA3 STMN3 FOXRED2 MYC MND1 SNRPD1 RHEBL1 NOS3 YWHAQ RAD54L TTK ADGRF1 TONSL CHTF18 COLGALT1 CFAP45 C1QBP PRPS1 RANBP1 TIMM13 COL17A1 ATR FANCC EPHX3 HES2 SERTAD4 IFI27L1 NDUFAB1 SLC22A3 C4orf46 ALKBH2 DIMT1 ALMS1 GNPNAT1 PSMA4 STIL SNRPG UFD1 CEP41 RPS6KB2 VMA21 PSMA5 DYNLT2B MCAT UQCC5 PSRC1 AQP5 RRP12 PTGES3 HNRNPA2B1 FIBCD1 UNG MRPL17 CCP110 PYCR3 LDHA SRSF1 POLR2I NUCLEOLIN GINS1 SGCB RBM15 AURKA NUFIP1 ALDH1A2 RRP15 YWHAH THUMPD2 TNIK WDR62 YEATS4 TMSB4X CDC25B KLK8 PGAM1 NXT1 SNRPA1 KIF4A CDCA3 YBX1 FIRRM CSTF2 MRPL52 UBXN11 FAM222A ENHO ABCE1 PRC1 CTNNAL1 NOP56 MALSU1 IDH2 MZT1 PBX4 MAP3K20 RPE NUP62CL IMPDH1 AGR3 PRPS2 ESPL1 GPR3 RAD54B STING1 CLN6 SLC36A4 CCL20 RPP40 SLC6A14 SS18L2 ZNF593 H2AZ2 GOLT1B SLC39A10 SFXN2 NCAPD2 POLR2L CRIP2 TMEM67 FXN CMSS1 HOXA10 ROR1 HSPH1 MRPL14 NEDD1 CLSPN CKLF MMACHC FLNA MTBP GGCT NUDT15 AMD1 EIF2S1 C6orf141 RWDD1 ATP5ME NELL1 ARMC6 BMP7 LOXL1 PAICS COPS9 ATP5MF SMTN MRPL36 RBBP7 PES1 WARS1 FANCA TOMM6 NOC4L SPINK4 TSACC HOXA13 ZNF485 MRPL11 LARGE2 RASSF3 QSOX2 DNM3 KRT16 ITGA6 NMU PDLIM7 GSKIP EXOSC3 SMC4 GLB1L2 COX17 WDR4 PLTP BMAL2 HYLS1 GPATCH4 TCF19 CHAF1B JPT1 RUVBL2 MICAL2 PTMA DPYSL2 RBL1 SACS PPFIA3 DONSON CHORDC1 OSR1 LIG1 NAA38 GRIN1 RPA1 CCT7 COMMD10 GPN3 ACYP1 ACAT1 XRCC3 CEP55 PIF1 CCDC137 SKP2 DUS3L CBX3 CNIH1 GLDC BRCA1 EIF3J SIVA1 NOTUM MGAT5B TNFRSF10D PSMG3 PRMT3 GLMN MKI67 MACROH2A1 DDN GMNN C2orf69 KIF23 CAPG TRMT112 GABPB1 RDX MRPL39 DPH2 CEP43 IER3 TRERF1 TIPIN HAS3 NCAPG2 CHRM1 CCNF PHKA1 GEMIN4 SIGMAR1 DNAAF3 USP31 CENPM ERVMER34-1 TIMM21 NUP62 NUP58 CEP128 HSP90AA1 ELOC EXOG PM20D2 CEP85 RLIG1 ADAM15 TGFBR3 TEX30 RCC1 NDC80 POLQ ALG5 GRHL3 MCM5 SUV39H2 PRDX3 FOXRED1 TACC1 ABCF2 RFC5 FKBP4 CCDC86 RFLNB ECT2 DPCD PPP1R18 TPX2 DDX10 PODXL2 AADAT LSM2 RAVER1 ESCO2 NETO2 ABHD11 PLAC8 WDR90 IMP4 GAS2L3 CXCR4 CTPS1 MASTL RTEL1 WNT10B RGS5 NOCT TMC8 C5orf34 PRR19 NUP107 ASIC1 RFC3 POLR1G LIN9 ATPSCKMT CCNE2 PBK HPDL BARD1 IFT122 COMMD1 SNRPF CRIPTO NLE1 IGFBP6 BRME1 DHRS2 BLM AFG2A EXO1 SHCBP1 FAM111B ZGRF1 CEP295 TFAM BORA LSM5 EED SPAG1 TMEM107 LSM4 TUBA1C IL27RA COX7B NKRF NME1 SOCS4 CFL2 PCMT1 ZNF749 METTL1 NCAPH GINS2 CBX5 EPOP ITGA5 PLK4 POLD3 SLCO4A1 KREMEN2 SHISA2 TRA2B MRPL58 ID4 RMI2 EMC9 CCNP GINS4 VARS1 GEMIN6 E2F5 PBX3 DNAJC9 PFDN4 HMGA2 C1GALT1 CKAP2L GON7 PROM2 FAAP24 TK1 HS6ST2 CDC45 IRX4 MGME1 RFC4 ATAD5 MTHFD1 CAD CDKN2C FAM86B1 PSMB2 BRIP1 JPH1 GTF3A CLDN7 RNF157 MAPK12 STOML2 NAA50 CCDC150 COPS3 TENT4A PRMT1 CHRNA5 LRRC45 EMG1 LTV1 SMIM3 GSTCD CTXN1 MFSD12 C3orf70 WDHD1 CDC123 ZNRF3 STK39 ERH GKAP1 CNIH4 RRP1 ADA TMEM52 PAK1IP1 ELAVL1 ERI1 RANGAP1 FAM174C PHB1 DPY19L1 CENPE GRK6 SGPP1 NEK2 E2F8 ALG14 EIF5A NOC2L RBIS ARHGAP33 VKORC1L1 SRSF7 COX16 DPH6 DIAPH3 KIF14 MPHOSPH6 ICMT ASB9 CXCL8 PAK6 POLE2 PUS1 SSX2IP ID3 RNF26 CTSC NFYB ZNF511 ODF2 CDK1 TEDC1 CRIP1 CENPF RRP9 RHNO1 CKAP5 MED31 PRPF4 ARHGAP19 RBFA APOO CLIC4 ZNF695 GCDH MCM7 GMPPB KIF2A IFT88 KATNBL1 SAMD5 PRMT5 EEF1E1 NDUFC1 KIF20B LRRC59 SNRNP25 RNGTT TXNDC9 MRPS18C POP1 DEK MT1G TLCD3A CCDC138 POP7 POC1A EMC8 CDCA7L CCT6A NDUFA11 POLR3K SNORC PHTF2 RUMY4 COL9A3 DLGAP5 CYB5R2 SENP3 CHAC2 NICOL1 CCDC34 KPNA2 SKA3 H2AX ZNF239 NR0B2 E2F7 TIMM17A SLC19A1 USP5 ERCC6L PPIA TMEM243 SLC28A3 CMC2 CCNB2 KLK6 TMEM14B ACBD7 CEP72 TSR1 TCP1 PPRC1 DDX56 AVEN DBF4 NDUFB3 LBR HPF1 TTLL12 ORC5 POGLUT1 TRIP13 PROSER3 SPRY4 LGALS2 CEP57L1 MRPL50 SARS2 RASSF1 HNRNPR ORM2 CEMIP GCSH PPM1G MNS1 CCR6 CIT VPS29 DKC1 SPA17 DPY30 YWHAE DYRK4 PRR11 FANCE C9orf40 BLVRA PDE12 SRM DDX39A SNRPD2 MORN2 HMBS MSL3 HSBP1 AUNIP LSM10 TNS4 CDKN2D PNPT1 WDR77 FDX2 ASRGL1 CPNE7 CEP97 PLK3 ARHGAP11A LRR1 ADSL TUBB1 SAP25 IGFLR1 CDC7 KBTBD8 MPV17L2 SKA2 NR2C2AP DEPDC1 BANF1 ENO1 HMMR ARMC9 ARL4C CMTM7 PUM3 SLC45A3 NOL11 CENPU TUBB EIF3B CDK2AP1 CYP2C18 B3GLCT NFE2L3 NOC3L TUBA4A PSMG1 TAF9 CENPH RUNX2 SLC4A7 ODC1 EPB41L2 GSTO1 DDX55 LIN54 ADK RPL39L NOX1 XPO7 KIFC1 WASF1 IGSF9B RAD18 CSTA ENO2 H2BC17 ASPH NTSR1 NUDT5 STRIP2 TMEM64 LCK MCM2 PHLDA2 MTARC1 HOXA11 MCM4 ADCY3 ASPM STK32C NDUFAF8 SFXN1 CHEK1 SNRPC FES SLC25A39 CCNA2 ASPHD2 MSH2 CEP89 H2AC17 CORO1A RFC2 SEPTIN3 TESC TOMM5 WRAP53 PARPBP AP1S2 RPL26L1 LIF ZNF530 SERPINE2 PDCD5 UTP4 FBXW9 SCLT1 MRPS17 MMP7 TMEM237 MON1A PINX1 DHFR DCLRE1B HAUS6 CSE1L SRP9 ACTL8 UBR7 BUB1B PPP2R5D NUP205 TPRKB UQCC2 SMPD4 RPS27L TYMS IPO11 CENPN SLC16A9 NUP93 DUSP5 GEN1 GLA CNNM1 PC ITGAE SLC25A17 SFR1 PPM1J RECQL4 EZH2 DUT MAGOHB MT1X CCT5 ZP3 PPAT DHODH CCDC196 IPO4 PPP1R1B NUP37 METTL4 OTUB2 RCCD1 TUBGCP4 DPF1 RTKN2 SAAL1 HELLS RHBDF2 BUB3 ALYREF ANKRD13B CCDC28B CXCL2 KNSTRN DNAJB4 TIPE1 PTCD2 CDKN3 CENPK NOP58 POLE3 PIH1D2 COMMD8 NDUFS5 PSMA3 PIGA OAS3 FOSB RNASEH2B MRPS6 MAP7D3 SMKR1 S100A2 ZNF121 ARL3 MICOS10 CXCL3 DEPDC1B UCHL3 THOP1 TRMT61A MIX23 SLC25A22 MMP1 POGLUT3 KCNJ2 H2AZ1 CAVIN3 E2F1 RIF1 CENPI FARSB RACGAP1 TOPBP1 PLK1 HOMER1 NEURL1B SSBP1 SEC61G TIMELESS R3HDM1 FARSA GJB2 TBXAS1 NUDCD1 KRT18 MIS18A EEF2KMT PIMREG FUT9 MAK16 GLO1 PRRX2 G2E3 BUB1 NCAPH2 DKK4 SOX8 MECOM NAA15 KLK10 ILF2 CYP2S1 EBPL PDCD2L DERL3 SFTA2 ACOT7 KRT6B PFN1 RFWD3 CTU2 DMBX1 KIF18A ZWINT CLPP OTULINL FAM161A SLC27A5 SAC3D1 MRPL20 ST3GAL1 HK2 ROMO1 TRIM59 NOPCHAP1 RMI1 ZMYND19 GART LRP8 ATP2C2 RHPN1 CNTNAP2 ACER3 ARL6 KMT5A PITPNM3 EPHB3 NSD2 KHK MRPL51 POMT2 PLAAT1 TEAD4 METTL2A KRT6A HMGN2 COX11 FYN PNP SGO2 RBBP8 CHCHD2 MT2A ADGRG5 PUSL1 PDSS1 CD83 BUD23 DDX21 POLR1B NAA10 KIF15 H2AC20 NUP88 PRIM1 AEN TSEN15 USP1 CDC20 MTSS2 S100A13 STX2 SLC26A9 UBXN8 CMC1 PIGW CA2 POLA1 FCHO1 ATP1B3 HAUS8 B9D1 MTFR2 UNC93A USE1 FUT4 CPT1C GEMIN2 NIFK CADPS2 CLPB RHOV NASP TUBA1B NTAQ1 GPNMB FANCG HAUS5 STK26 CYCS SUV39H1 CDC25C UPP1 PDCD10 TOMM40 POP5 RAB36 CCDC18 DTYMK MCM3 UTP18 MRPL12 NT5DC2 RFT1 SLC1A4 CPA6 CLDN2 DMC1 PPIH RPA2 DCAF13 MTERF3 MID1 TAF1B TPGS2 NUSAP1 FANCB ATG3 SMC2 SH2D5 CENPW CBX2 RCN2 BRCA2 NEIL3 HROB CEACAM5 TROAP LGR5 DNA2 PLEKHF1 MARCHF3 OIP5 CDC25A NRM UHRF1 COPRS BRICD5 SURF2 PNKP NXN COLGALT2 RUVBL1 CIMIP2C GLRX2 TRAIP MAP7D2 PGAP1 UTP15 MMS22L TIGAR TIMM23 SLC25A15 EFCAB11 FANCM IFT56 SKIC8 H2BC11 TACC3 IGFL2 KRT13 ZNF584 LSM7 MRPL1 RPF2 TUBG1 COQ3 ULBP3 EMP1 PMAIP1 LMNB2 HAUS1 ATP5MK POLE RAPGEF4 PLP2 POU2AF2 MRPS12 TIAM1 NUP85 POMP SCML1 ATRIP C12orf60 PGP NOL6 UTP11 CSPG5 BRI3BP NKD1 VRK1 HSPA4L RDM1 DRG1 TFDP1 DNAAF5 EGR1 NDUFAF4 EMP2 RRM1 RNASEH2A IL17RB MCM8 SAPCD2 MRPL18 FBF1 TOP3A SLC25A19 RPA3 APOLD1 TRMT6 SLC35B4 KIF20A HIKESHI NACC1 REG4 HMGA1 NPM3 CCDC77 FOS IMMP1L THBS1 COQ2 TRMT10C MFNG F12 GCH1 SLIRP SACK1D AGR2 NDE1 ETV5 EBNA1BP2 PAXX TAF5 TIMM8A KCNQ2 SSRP1 NOLC1 IQCC UGT1A1 PARP2 VDAC3 KIF22 CCDC124 ANAPC11 OLFM1 MYBL2 LNP1 CALM2 TCF7 POLR1C EPHA2 SLC16A1 TNFRSF11A PRKAR1B ARHGDIB ECE2 GLRX3 TUBB3 SLC39A8 POLA2 E2F3 CANT1 UBA2 MAZ RRM2 RAD51 TMSB10 YOD1 MALL RELT PA2G4 FKBP3 SPTSSA MRPL32 ORC1 CEP78 LRIG1 MYEF2 ATAD3A POLR2D SPC25 TMEM126B MOB4 NUP188 HMGB2 MAD2L1 FBXO5 MTLN DYNLL1 PRR7 HSD17B10 FSCN1 MCUB RUMY1 ARL4A TESMIN DUSP7 SPACA9 AIF1L ORC6 EPHB2 NUP155 DSN1 PSMB6 HJURP FABP5 HSPA14 SASS6 CARD18 H3C3 WDR76 ZNF519 TMPRSS4 NTMT1 TUBA1A TAF4B SKA1 SFN MRPL42 SAE1 ALG10 SPAG5 EIF2B3 SCOC TPM3 NUP210 RCN3 NOP14 NCS1 CENPQ THOC3 SLC5A6 MEX3A YBX3 C21orf58 CDCA2 NDC1 IQGAP3 GNAI3 TRABD2A CCDC74A HMGB1 MCM10 HASPIN MARS2 PELP1 KIF9 TMEM106C DNMT1 MRPS23 ANLN UBASH3B OTUD6B DDIAS SARNP SLF1 GRAMD1B MPP3 UQCC4 ELOVL6 VSTM5 COA1 PTPMT1 PSMD8 FANCD2 CEP20 CDK5R1 AP3M2 POGLUT2 ITGB1BP1 PSTK BOLA3 SNCAIP TDP1 SNRPE PSMD12 MTHFD2L DTL TUBB2A NHP2 STIP1 MRPL4 MIPEP ELAC2 PHF5A REG1A HSPE1 CRABP2 ATAD3B SLC25A10 FAM216A ZNF714 WDR12 CKS1B NUF2 KNTC1 TBC1D30 ASNSD1
Column: 41388_2022_2465_MOESM3_ESM.xlsx-C-Unnamed_0
Caption: how ERRB2 inhibition rewires OAC cells along the path to resistance, we focussed on OE**1**  Supplementary Table 1

Paper: PMC9586873 (part 1 of 3)
